Gene lists read by software from the paper's tables and supplementary files (Rummagene). Names were converted to human gene symbols, whatever the organism studied; row order is not kept.

Genes (17): MYNN, POLD3, NABP1, LAMA5, PITX1, GREM1, CDH1, RHPN2, EIF3H, BMP2, SMAD7, TBX3, CCND2, MYC, DIP2B, ATF1, BMP4
Column: pone.0157521.s001.xlsx-Supplementary_Table_S3-Unnamed_3
Caption: variants in 12 loci as having “strong” functional evidence (Table 2, additional details in **S1 Table**)  Expanded list of SNPs with weak, moderate, or strong evidence of biological function based on bioinformatics (including those in Table 2).(XLSX)  Click here for additional data file

Paper: PMC4933364
